Source: Rummagene, which extracts columns of genes from supplementary tables. Genes are given as human symbols even where the study used another organism, and not in the table's order.

Genes (12): FOXG1 ID4 IGF2 IRS4 KCNJ2 LMNB1 MECOM MEF2C PITX1 SATB2 TERT WNT6
Column: v1.xml-Table_1-Disease

Genes (9): CTCF DDX11 ESCO2 LBR MED12 NIPBL RAD21 SMC1A SMC3
Column: v1.xml-Table_2-Architecturalprotein

Paper: PMC6329682
